Gene lists read by software from the paper's tables and supplementary files (Rummagene). Names were converted to human gene symbols, whatever the organism studied; row order is not kept.

Genes (599): AHR AIRE ALX1 ALX3 ALX4 AR ARHGEF12 ARID3A ARID5A ARID5B ARNT ARX ASCL2 ATF1 ATF2 ATF3 ATF4 ATF6 ATF7 ATOH1 BACH1 BACH2 BARHL1 BARHL2 BARX1 BARX2 BATF3 BBX BCL6B BHLHA15 BHLHE22 BHLHE23 BHLHE40 BHLHE41 BMAL1 BPTF BRCA1 BSX CBX5 CCDC6 CDC5L CDX1 CDX2 CEBPA CEBPB CEBPD CEBPE CEBPG CENPB CLOCK CPEB1 CREB1 CREB3 CREB3L1 CREB3L2 CREB5 CRX CTCF CUX1 DBP DBX1 DBX2 DDIT3 DLX1 DLX2 DLX3 DLX4 DLX5 DLX6 DMBX1 DMRT1 DMRT2 DMRT3 DMRTA1 DMRTA2 DMRTC2 DPRX DRGX DUX4 DUXA E2F1 E2F2 E2F3 E2F4 E2F7 E2F8 E4F1 EBF1 EGR1 EGR2 EGR3 EGR4 EHF ELF1 ELF2 ELF3 ELF4 ELF5 ELK1 ELK3 ELK4 EMX1 EMX2 EN1 EN2 EOMES EP300 ERF ERG ESR1 ESR2 ESRRA ESRRB ESRRG ESX1 ETS1 ETS2 ETV1 ETV2 ETV3 ETV4 ETV5 ETV6 ETV7 EVX1 EVX2 EWSR1 FEV FIGLA FLI1 FOXA1 FOXA2 FOXB1 FOXC1 FOXC2 FOXD1 FOXD2 FOXD3 FOXF1 FOXF2 FOXG1 FOXI1 FOXJ1 FOXJ2 FOXJ3 FOXK1 FOXL1 FOXM1 FOXN1 FOXO1 FOXO3 FOXO4 FOXO6 FOXP1 FOXP3 FOXQ1 GABPA GATA1 GATA2 GATA3 GATA4 GATA5 GATA6 GBX1 GBX2 GCM1 GCM2 GFI1 GFI1B GLI1 GLI2 GLIS1 GLIS2 GLIS3 GMEB1 GMEB2 GRHL1 GSC GSC2 GSX1 GSX2 GTF2I GUCY2D GZF1 HAND1 HBP1 HDX HERPUD1 HES1 HES5 HES7 HESX1 HEY1 HEY2 HIC1 HIC2 HIF1A HINFP HLF HLTF HLX HMBOX1 HMGA1 HMX1 HMX2 HMX3 HNF1A HNF1B HNF4A HOMEZ HOXA1 HOXA10 HOXA11 HOXA13 HOXA2 HOXA3 HOXA4 HOXA5 HOXA6 HOXA7 HOXA9 HOXB13 HOXB2 HOXB3 HOXB4 HOXB5 HOXB6 HOXB7 HOXB8 HOXB9 HOXC10 HOXC11 HOXC12 HOXC13 HOXC4 HOXC5 HOXC6 HOXC8 HOXC9 HOXD1 HOXD10 HOXD11 HOXD12 HOXD13 HOXD3 HOXD8 HOXD9 HSF1 HSF2 HSF4 HSFY2 ID4 IKZF1 IKZF2 IKZF3 INSM1 IRF1 IRF2 IRF3 IRF4 IRF5 IRF6 IRF7 IRF8 IRF9 IRX2 IRX3 IRX4 IRX5 IRX6 ISL2 ISX ITGB2 JDP2 JUN KLF12 KLF13 KLF14 KLF16 KLF4 KLF7 LBX2 LEF1 LHX1 LHX2 LHX3 LHX4 LHX5 LHX6 LHX8 LHX9 LMO2 LMX1A LMX1B MAF MAFB MAFF MAFG MAFK MAX MEF2A MEF2B MEF2D MEIS1 MEIS2 MEIS3 MEOX1 MEOX2 MESP1 MGA MIXL1 MLX MNT MNX1 MSX1 MSX2 MTF1 MYB MYBL1 MYBL2 MYC MYCN MYEF2 MYF6 MYOD1 MZF1 NANOG NEUROD2 NEUROG2 NFAT5 NFATC1 NFE2 NFE2L1 NFE2L2 NFIA NFIB NFIC NFIL3 NFKB1 NFKB2 NFYA NHLH1 NKX1-1 NKX1-2 NKX2-1 NKX2-2 NKX2-3 NKX2-4 NKX2-5 NKX2-6 NKX2-8 NKX3-1 NKX3-2 NKX6-1 NKX6-2 NKX6-3 NOBOX NOTO NR1H4 NR2C2 NR2E1 NR2F1 NR2F2 NR2F6 NR3C1 NR3C2 NR4A2 NR5A1 NR5A2 NR6A1 NRF1 NRL OLIG1 OLIG2 OLIG3 ONECUT1 ONECUT2 ONECUT3 OSR1 OSR2 OTP OTX1 OTX2 PATZ1 PAX1 PAX2 PAX3 PAX4 PAX5 PAX6 PAX7 PAX8 PAX9 PBX1 PDX1 PGR PHOX2A PHOX2B PITX1 PITX2 PITX3 PKNOX1 PKNOX2 PLAG1 PLAGL1 POU1F1 POU2F1 POU2F2 POU2F3 POU3F1 POU3F2 POU3F3 POU3F4 POU4F1 POU4F2 POU4F3 POU5F1 POU5F1B POU6F1 POU6F2 PPARA PPARG PRDM1 PRDM4 PROP1 PROX1 PRRX1 PRRX2 PTEN PTF1A RARA RARB RARG RAX RBPJ REL RELA REST RFX1 RFX2 RFX3 RFX4 RFX5 RFX7 RHOXF1 RHOXF2 RORA RREB1 RUNX1 RUNX2 RUNX3 RXRA RXRB RXRG SCRT1 SCRT2 SHOX2 SIX1 SIX2 SIX3 SIX4 SIX6 SMAD3 SMAD4 SNAI2 SOAT1 SOX1 SOX10 SOX11 SOX12 SOX13 SOX14 SOX15 SOX17 SOX18 SOX2 SOX21 SOX3 SOX30 SOX4 SOX5 SOX7 SOX8 SOX9 SP1 SP100 SP3 SP4 SP8 SPDEF SPI1 SPIB SPIC SPZ1 SREBF1 SREBF2 SRF SRY STAT1 STAT3 STAT5A STAT6 TAL1 TBP TBR1 TBX1 TBX15 TBX19 TBX2 TBX20 TBX21 TBX4 TBX5 TBXT TCF12 TCF21 TCF3 TCF4 TCF7 TCF7L1 TCF7L2 TEAD1 TEAD3 TEAD4 TEF TFAP2A TFAP2B TFAP2C TFAP2E TFAP4 TFCP2 TFCP2L1 TFE3 TFEB TFEC TGIF1 TGIF2 TGIF2LX THRA THRB TLX2 TOPORS TP53 TP63 TP73 TRIM63 UNCX USF1 VAX1 VAX2 VDR VENTX VSX1 VSX2 WT1 XBP1 YY1 YY2 ZBED1 ZBTB12 ZBTB14 ZBTB16 ZBTB18 ZBTB33 ZBTB49 ZBTB6 ZBTB7A ZBTB7B ZBTB7C ZEB1 ZFX ZIC1 ZIC2 ZIC3 ZIC4 ZKSCAN3 ZNF143 ZNF219 ZNF232 ZNF281 ZNF282 ZNF35 ZNF350 ZNF384 ZNF410 ZNF423 ZNF524 ZNF589 ZNF628 ZNF652 ZNF691 ZNF713 ZNF740 ZNF75A ZNF784 ZNF8 ZSCAN16 ZSCAN26 ZSCAN4
Column: 384_2022_4176_MOESM3_ESM.xlsx-Table_S2-Column1
Caption: TFs selected for further analysis is provided with their annotations and target genes (Table **S2**)  Supplementary file3 (XLSX 1107 KB)

Genes (77): ALCAM CCL1 CCL11 CCL13 CCL2 CCL20 CCL21 CCL24 CCL5 CCL7 CCL8 CD247 CD28 CD3D CD3E CD40LG CD6 CEACAM1 CEBPB CNTF CSF2 CXCL1 CXCL10 CXCL2 CXCL3 CXCL5 CXCL6 CXCL8 CXCL9 EPO FASLG IFNG IL10 IL12B IL13 IL17A IL17F IL18 IL19 IL2 IL20 IL21 IL22 IL24 IL26 IL27 IL3 IL4 IL5 IL6 IL7 LIF LTA LTB LY96 NOD2 OSM PF4 PF4V1 PTAFR SCARB1 SELE STOML2 SYK TLR2 TLR4 TNF TNFSF11 TNFSF15 TNFSF18 TNFSF4 TNFSF8 TRA TRAT1 TRB WNT2 ZAP70
Column: 384_2022_4176_MOESM2_ESM.xlsx-Sheet1-Extracellular_Signals
Caption: IBD GWAS risk genes, cytokines-, chemokines-, pattern recognition-receptors as well as adhesion molecules (Table **S1**)  Supplementary file2 (XLSX 14 KB)

Genes (51): CD44 CFAP91 DCHS2 EGR1 ELF1 ELK1 ETS1 EWSR1 FLI1 FOS HNF4A IRF1 IRF3 IRF5 IRF6 IRF7 IRF8 IRF9 ITGA4 ITGB1 ITGB7 JUN JUNB JUND KLF14 KLF16 KLF4 KLF7 MADCAM1 MYEF2 NFYA NFYB PAX4 PIWIL1 POU2F1 PTK2 PXN RARA RGS13 RHOA RREB1 SP1 SP3 SP4 SP8 SPI1 TCF3 TFAP2A TFAP2C TRIM63 VCAM1
Column: 384_2022_4176_MOESM2_ESM.xlsx-Sheet1-TFs
Caption: IBD GWAS risk genes, cytokines-, chemokines-, pattern recognition-receptors as well as adhesion molecules (Table **S1**)  Supplementary file2 (XLSX 14 KB)

Genes (5): CAV1 RACK1 TNF TNFRSF1A TRAF2
Column: 384_2022_4176_MOESM7_ESM.xlsx-Sheet1-Source
Caption: through transducer route 1 (TNF-RACK1-TRAF2) and transducer route 2 (TNF-CAV1-TRAF2) to TF NRF1 (Table **S6**)  Supplementary file7 (XLSX 14 KB)

Genes (6): FFAR2 NRF1 RACK1 TNF TNFRSF1A TRAF2
Column: 384_2022_4176_MOESM7_ESM.xlsx-Sheet1-Target
Caption: through transducer route 1 (TNF-RACK1-TRAF2) and transducer route 2 (TNF-CAV1-TRAF2) to TF NRF1 (Table **S6**)  Supplementary file7 (XLSX 14 KB)

Paper: PMC9167201
